Source: Rummagene, which extracts columns of genes from supplementary tables. Genes are given as human symbols even where the study used another organism, and not in the table's order.

Genes (21): CCL2, CD83, CXCL10, ELK1, FCER1A, HLA-DMB, HLA-DPA1, HLA-DPB1, HLA-DRA, IFIT1, IFIT2, IL1R2, IRF4, ISG15, OAS3, PPARG, PTGDR2, S100A12, SERPING1, SIGLEC1, STAT1
Column: jcm-12-06271.nxml--Unnamed_0
Caption: 21 DEGs were common to the different procedures and the combined group (Figure 4, **Table 1**)  List of 21 DEGs common to surgery independent of the procedure. BH-adj. p-val: Benjamini–Hochberg adjusted p-values for false discovery rate; log2FC: log2(fold change)FCER1ACD83IRF4IFIT1S100A12ELK1PPARGSIGLEC1CXCL10OAS3HLA-DPB1IFIT2CCL2SERPING1HLA-DPA1IL1R2HLA-DMBISG15STAT1HLA-DRAPTGDR2

Paper: PMC10573997
